Gene lists read by software from the paper's tables and supplementary files (Rummagene). Names were converted to human gene symbols, whatever the organism studied; row order is not kept.

Genes (5): PGRMC1, GPRC6A, OXER1, CACNA1C, SLC39A9
Column: cells-10-02999.nxml--Receptor
Caption: TRPM8 and GPER, whose molecular modulators were recently and excellently reviewed [203,204]—are listed in **Table 1**  mSR-targeting compounds in pre-clinical studies and their correlated effectsZIP9OXER1GPRC6ACaV1.2NaV1.2mPRαmPRδPGRMC1

Paper: PMC8616056
